Paper: PMC12540209
Gene lists read by software from the paper's tables and supplementary files (Rummagene). Names were converted to human gene symbols, whatever the organism studied; row order is not kept.

Column: 12672_2025_3746_MOESM1_ESM.xlsx-S1_MR_result-exposure
Genes (46): ACP1, ANGPTL4, APOF, B3GALT1, BIRC7, BLVRB, CCNA2, CD33, CLEC4M, CLN5, CLPS, COL2A1, CPOX, DEFA1, DEFB135, DGCR2, FAIM, GNLY, GRAMD1C, HSD17B11, IFIT2, IL36A, JPH1, KDR, KIR2DL3, LGALS3BP, LRRC24, MMP19, MMP8, NTF3, PAPPA, PHGDH, PLTP, POLR3F, RIC3, SCARB2, SECTM1, SEMA4B, SERPING1, SLC5A8, SMPDL3A, TCTN2, TMCC3, TMEM70, TNS4, WFIKKN2
